Source: Rummagene, which extracts columns of genes from supplementary tables. Genes are given as human symbols even where the study used another organism, and not in the table's order.

Genes (5): POLR3G, CD82, POLR3F, CKLF, MIEN1
Column: 40168_2015_85_MOESM1_ESM.pdf-1-C30

Paper: PMC4450515
